Source: Rummagene, which extracts columns of genes from supplementary tables. Genes are given as human symbols even where the study used another organism, and not in the table's order.

Genes (39): MAFB FOXI2 IFT57 STAU1 DUSP4 STAT5A KAT8 TP53 CDK5 SOX11 SOX2 WNT1 RAB6A SOX4 TBL1X GADD45B ROBO1 PDCD2 WNT7B CAP1 ARG1 PAX1 MBTPS2 TRIM24 CCN1 SOX3 SOX1 ISL2 MYCBP2 DLK1 TBL1XR1 ALDH1A2 COL1A2 GADD45G YIPF3 IFRD2 RND1 DLX5 APLNR
Column: embj0034-1572-sd3.xlsx-rx2-Name_from_human

Paper: PMC4474531
